Paper: PMC11630941
Gene lists read by software from the paper's tables and supplementary files (Rummagene). Names were converted to human gene symbols, whatever the organism studied; row order is not kept.

Column: medi-103-e40796-s001.docx-1-Target_genes
Genes (34): ABCB1 ALB ALDH2 ALOX5 APOA2 AR AURKA AURKB BCHE BRAF CASP3 CASP7 CCNA2 CDK1 CDK2 CDK6 CES1 CFB CHEK1 CTNNA1 CYP17A1 CYP1B1 CYP2C19 EGFR EPHB4 ERBB2 ESR1 ESR2 F10 F2 FABP1 FABP4 FAP FDFT1

Column: medi-103-e40796-s001.docx-1-Target_genes_1
Genes (34): FGF1 FGF2 FLT4 G6PD GBA1 GC GSK3B GSR GSTP1 HMGCR HPSE HSP90AA1 IGF1R IL2 INSR KDR LCN2 LGALS3 LGALS9 MAPK1 MAPK14 MAPK8 MMP1 MMP13 MMP3 MMP7 MMP8 NOX4 NQO1 NR1H2 NR1I3 NR3C1 PDGFRB PGR

Column: medi-103-e40796-s001.docx-1-Target_genes_2
Genes (33): PIK3CG PLK1 PNP PPARA PPARD PPARG PPIA PPM1A PRKCA PRKCB PRKCD PTGES PTGS2 PTK2 PTPN2 RORA RORC SELP SERPINA6 SERPINE1 SLC29A1 SLC6A4 SRC SREBF2 SSTR1 SSTR5 TERT TGFBR1 TGFBR2 TNF TTR VEGFA XDH
